Paper: PMC10204559
Source: Rummagene, which extracts columns of genes from supplementary tables. Genes are given as human symbols even where the study used another organism, and not in the table's order.

Column: epigenomes-07-00010.nxml--Family
Caption: KMD9, and other types of proteins that are also involved in histone demethylation [43] (**Table 1**)  List and site of lysine- and arginine-specific histone demethylaseKDM1ALSD2KDM2AJHDM1BKDM3AJMJD1BJMJD1CHR, ALUNCKDM4AJMJD2BJMJD2CJMJD2DJMJD2EKDM5AJARID1BJARID1CJARID1DKDM6AJMJD3UTYKDM7APHF8PHF2KDM8KDM9JMJD6PLAEG4BRIOX1RIOX2JMJ
Genes (22): JARID2 JMJD1C JMJD7 KDM1A KDM1B KDM2B KDM3B KDM4B KDM4C KDM4D KDM4E KDM5B KDM5C KDM5D KDM6B KDM8 PHF2 PHF8 RIOX1 RIOX2 RSBN1 UTY

Column: epigenomes-07-00010.nxml--Coding_Gene
Genes (28): JARID2 JMJD1C JMJD6 KDM1A KDM1B KDM2A KDM2B KDM3A KDM3B KDM4A KDM4B KDM4C KDM4D KDM4E KDM5A KDM5B KDM5C KDM5D KDM6A KDM6B KDM7A KDM8 PHF2 PHF8 RIOX1 RIOX2 RSBN1 UTY
